Gene lists read by software from the paper's tables and supplementary files (Rummagene). Names were converted to human gene symbols, whatever the organism studied; row order is not kept.

Genes (8): C7 C12orf57 C6 C4A C5 C2 C9 C3
Column: 12913_2019_Article_4295.nxml--Caregivers
Caption: the patient. Despite very variable situations, every caregiver described the same basic tasks/chores (Table **2**)  Main daily tasks of caregivers (extracted from verbatim)C1C2C3C4C5C6C7C8C9C10

Paper: PMC6617632
